Paper: PMC11353953
Source: Rummagene, which extracts columns of genes from supplementary tables. Genes are given as human symbols even where the study used another organism, and not in the table's order.

Column: ijerph-21-01077.nxml-Table_1-Gene_Name
Genes (52): ABAT ABL1 ACHE ARHGEF1 ATG16L1 BDNF BRCA1 CALM1 CCNI CD247 CD28 CLDN2 COMT CREB1 CRHR1 CSF3R CTNNB1 DBH DPYD DRD1 DRD2 DRD3 DRD4 EP300 EPHX2 FKBP5 GAD1 GATA1 GPX1 GSTP1 IRF3 NPS NPSR1 NPY NR1H4 NRCAM NRG1 NRXN1 NRXN2 NRXN3 OXTR PLCB2 POLM PPM1F PPP3CA PRKCA SIRT1 SLC6A3 TP53 TPH2 USP1 WDR13
